Paper: PMC8653900
Source: Rummagene, which extracts columns of genes from supplementary tables. Genes are given as human symbols even where the study used another organism, and not in the table's order.

Column: GEPI-44-79-s006.xlsx-Sheet1-genes_deleted
Caption: Supporting information  Click here for additional data file
Genes (13): USP17L10 ALPG IGSF6 OR2G2 UGT2B28 ZNF813 RNASE3 NAT8 CFHR1 CCL4L2 ZNF92 OR2T10 PRAMEF11

Column: GEPI-44-79-s005.docx-5-Unnamed_0
Caption: Supporting information  Click here for additional data file
Genes (28): CTSL IL18 CA13 IL27 GRAP2 MB NOMO1 CD164 SERPINB6 CCL15 MMP9 PLAUR TYMP PILRB CCL3 CDHR5 NADK CCDC80 CD1C PRTN3 FCRL1 IKBKG TFF3 CCL24 PPP1R2 TNFRSF1A PAG1 ITGB2
